Paper: PMC8795687 (part 2 of 7)
Source: Rummagene, which extracts columns of genes from supplementary tables. Genes are given as human symbols even where the study used another organism, and not in the table's order.

Column: Table5.XLSX-MSigDB_Hallmark-Unnamed_62
Caption: Click here for additional data file
Genes (41): FBXO5, PARP14, TLR6, P4HA2, CTNNB1, SEC31A, EIF4E, ART3, IL15RA, BCL10, FADS1, CASP1, CASP10, IER5, ADGRA2, NDUFC1, KARS1, PSME2, IQGAP2, PREP, ANKZF1, FLNB, SLC22A5, MIOS, JAGN1, MDH2, MAP3K8, GJA5, ASNS, HBD, POM121, E2F8, FSCN1, LSM4, ABCC8, DCC, IL4R, IMPA2, PHB2, CCN1, CYB5R1

Column: Table5.XLSX-MSigDB_Hallmark-Unnamed_63
Caption: Click here for additional data file
Genes (41): TNFAIP2, BRF2, SNCB, MXD1, ARAP3, CHAC1, LRP1, PECR, RRAD, TNFSF9, LAPTM5, EDIL3, PSMD14, ITGA4, RCHY1, NUDT4, COL16A1, EPHX2, CCNB2, CA2, GAPDHS, UQCR11, LTA4H, CLN6, TMEM97, ADORA2B, RAB4A, CLTC, UGP2, HSP90AA1, MYF6, BRCA1, WFS1, SSB, VAMP7, PF4, POLQ, B2M, IGF2R, DHCR7, CITED2

Column: Table5.XLSX-MSigDB_Hallmark-Unnamed_64
Caption: Click here for additional data file
Genes (41): CALD1, CD37, PCNA, PSMA4, EIF4H, STC2, RFC5, IFITM2, PTGES, CD38, TSC2, TRIM5, ENO2, NIBAN1, POLE3, IDH3G, GCH1, PEX12, COL2A1, SLC26A2, EZH2, CDC25B, SCAMP3, BCKDHB, GEM, CTSD, FGD4, TGFB2, CAT, MYH2, LPIN2, CSF2, GNAI2, NPHP1, GP9, ALDOB, FBXO9, NDUFA5, MYOF, MYBL2, COL1A2

Column: Table5.XLSX-MSigDB_Hallmark-Unnamed_65
Caption: Click here for additional data file
Genes (40): MAGEE1, SMS, RPS27L, C1S, PPA1, CAB39L, UROS, FAH, DUSP14, SAC3D1, CAT, MAPK12, POLD1, WWC1, JUN, FGF22, AIFM3, AP2B1, INSIG1, OLR1, TGFBI, GADD45A, PLSCR1, CLGN, SRSF3, ACSL4, RAD23A, ABR, STC2, RAD21, GPX3, CDH1, S100A9, CS, PDK3, GOT2, PDIA5, UGT2B17, CD79A, IL6

Column: Table5.XLSX-MSigDB_Hallmark-Unnamed_66
Caption: Click here for additional data file
Genes (39): ERRFI1, CD38, SOCS1, NABP1, PGAM2, EMP2, FBLN1, CCN5, CPAP, RAB22A, CYP2S1, CXCL10, PPP1CA, EXT2, PALS1, CLP1, ELMOD3, ZMIZ1, LAP3, CIDEA, HPRT1, YKT6, PLAUR, STMN1, GNMT, RB1, CTSK, MAST2, CTSZ, YWHAH, RACGAP1, FYN, PTGER2, WAS, CCT4, IDH2, NPY4R, ATP6V1G1, INHBB

Column: Table5.XLSX-MSigDB_Hallmark-Unnamed_67
Caption: Click here for additional data file
Genes (41): SGK1, CASP1, WDR37, ITGAE, AP3B1, LDHA, SEMA3B, AURKA, PPP1R15A, GDA, ELANE, TMCC2, ABCA9, SUV39H1, ABCC5, ATP5PB, TFDP1, ENO3, OVOL2, PLK2, CSF3R, JUP, NME4, ZNF639, LAMP3, NCK1, BRPF3, DUSP3, LSM1, SGCB, ACVRL1, SLC25A13, MYC, DLK2, ACAA1, MTOR, CKS1B, ORM1, RAP1GAP, MYOG, PPP3R1

Column: Table5.XLSX-MSigDB_Hallmark-Unnamed_68
Caption: Click here for additional data file
Genes (41): HCCS, CASP9, MERTK, GBP4, BHLHE40, TPD52, CDKN3, MYH4, SOD2, DLG5, RETSAT, ITPK1, FBP1, SPI1, HSP90B1, ICAM1, CLCN2, HMGCR, ACSL5, EIF2S2, WNT16, PRIM1, CRYZ, PRIM2, BLVRA, PIM1, ECM1, KPNA2, MUC1, ZMIZ1, PNRC1, ACTN2, POLH, HGF, SDAD1, GNAI1, IL1B, PLAT, HMMR, MYC, CENPF

Column: Table5.XLSX-MSigDB_Hallmark-Unnamed_69
Caption: Click here for additional data file
Genes (41): EIF4A2, ABCA2, MAP3K7, CDA, EGR2, IL4, E2F1, NCOA7, CLU, ATP6V1H, GYPC, GATA1, KIF20B, RDH16, SOX3, TNFRSF21, PMP22, MAPKAPK2, ZNRF4, RBP4, SLC35B2, VPS28, AEBP1, HPGD, INSIG1, TMEM164, LONP2, ESRRA, APOC1, WARS1, MSH2, RAB40C, SLC6A14, CDK4, HADHB, PDK3, AGO2, HMOX1, GAPDH, LAMA2, RELA

Column: Table5.XLSX-MSigDB_Hallmark-Unnamed_70
Caption: Click here for additional data file
Genes (41): RBM38, PIK3R5, EIF4E, TNFRSF21, GBF1, ARL3, WASF2, DHCR24, PSME1, LAYN, ATF3, CDKN3, CDON, TMEM140, CHAF1A, PGF, CRIP2, HBEGF, TSG101, FDPS, DHFR, STAT2, IL15, TNFAIP6, SNRPD3, ERCC5, INMT, AGFG1, ATXN2, GCKR, MT3, ITGB1BP2, CXCR4, SOD2, ATP5PD, CHPT1, ANKH, FSTL3, HIBCH, SOCS3, LY96

Column: Table5.XLSX-MSigDB_Hallmark-Unnamed_71
Caption: Click here for additional data file
Genes (41): IL7R, NT5E, GPC4, KLK10, PDHA1, USP11, ISG20, SLC2A6, MEF2C, CDA, PRDX2, SUCLG1, TPM2, SLA, NFIL3, SNAP91, ALB, FLT4, KLK8, MED13L, ABCA8, ATAD2, UGDH, IARS1, NOLC1, CD74, DHCR7, GRB2, PSMD1, GNAI3, GAPDHS, CTSS, MYH10, PIK3R3, SLC12A3, PPP1R2, LGALS3, PFN1, CASP7, CDH13, KRT18

Column: Table5.XLSX-MSigDB_Hallmark-Unnamed_72
Caption: Click here for additional data file
Genes (41): RHOB, ECD, PTGER4, GSPT1, RNF123, SEMA3B, NOS1, CENPE, STAT5A, CD47, PSMG1, FLT3LG, GMPR, CHST2, SERPINC1, IRF1, TAF1C, IMMT, DDIT3, NDUFA8, LUM, FADS1, CNN2, IL18, SPON1, MTHFD1, DDX10, GSTZ1, ALCAM, INHBA, CAV2, RPA1, SRF, RACK1, YBX2, ELOVL5, IRF2, PFKM, PRSS36, EGFR, NOTCH2

Column: Table5.XLSX-MSigDB_Hallmark-Unnamed_73
Caption: Click here for additional data file
Genes (41): SYNJ2, LMNA, TRIM14, KRT18, MINPP1, TARBP2, DUSP5, DNTT, TMEM45A, ANXA1, FABP5, GOT2, ITGA7, CYTH2, IDH3B, CCND2, GABBR1, PRF1, DIO1, BUB3, DAB2, RET, BMP2, TGFB1, TAOK2, PLA2G12A, SLC38A2, GNE, CNN3, ATP1A1, CKM, STS, CHFR, DLD, PFN1, ADH7, RAPGEFL1, PSMA3, GEMIN4, UCHL5, STMN1

Column: Table5.XLSX-MSigDB_Hallmark-Unnamed_74
Caption: Click here for additional data file
Genes (41): BCAN, CSF2, SERPINB2, AMIGO2, SMC1A, TARS1, PDLIM3, PABPC4, MID1, BNIP3, B4GALT2, PROCR, FCGR1A, EMP3, CD82, GZMB, GADD45B, CPB1, OPA1, IGFBP7, SMAD7, TNS1, HMGCS1, S100A11, ITIH1, MDH1, TRAF1, IL12RB1, SMARCC1, YKT6, PLEK2, POLH, MRAP, TIPIN, TNP2, MAPK10, JAK2, SLC16A1, DHRS1, RXRA, FUCA1

Column: Table5.XLSX-MSigDB_Hallmark-Unnamed_75
Caption: Click here for additional data file
Genes (41): EPCAM, PLIN2, ILF3, INSIG1, FUT8, MDK, NFIL3, EZH2, CRAT, ZW10, BASP1, CDK2, IL7, TK1, VNN1, ARID5B, ITGB1BP1, H2AC25, RNF4, FDXR, TNFSF9, ATF3, CETN2, KLC1, CALR, CACNA1H, MAGIX, LCLAT1, CTSE, MARCHF1, IL2RA, MAP1B, SLC25A11, CCT5, ALDH18A1, TJP3, LCP2, IGF2, SLC26A2, PRSS23, CPEB2

Column: Table5.XLSX-MSigDB_Hallmark-Unnamed_76
Caption: Click here for additional data file
Genes (40): IFNB1, ARHGDIG, PTPN11, SQLE, THEM4, ZEB1, DMTN, PRPS2, SERPINE1, GALC, CNDP2, POLD1, ITGA5, CDC14B, DNAJA1, SOCS3, CAV1, DDIT4, MARK4, INPPL1, TTR, SOCS1, NMUR1, SLC26A2, TENT4A, ATP5ME, CDC7, ETFDH, FBN1, IL3RA, IFI30, CYC1, GSN, SIAH1, NR1H4, CDCA8, SLC22A5, HBZ, TP63, MIOX

Column: Table5.XLSX-MSigDB_Hallmark-Unnamed_77
Caption: Click here for additional data file
Genes (40): ITPK1, HSPA4L, TNFAIP8, ARL4A, RIT1, HSPA9, IL2RB, JAK2, IRF2, IL12RB1, CLDN6, CANT1, FCMR, RETSAT, ADAM10, ESPL1, ALDH2, SNAP25, MST1, INCENP, CYFIP1, CDKN2A, ACP1, HDGF, PTEN, SLC6A6, TRIB1, CALML5, AMPD3, CACNG1, CASP5, ARL8A, KLF1, CD36, MGP, SLC25A19, PDHB, IGFBP5, VCAN, SULT1A1

Column: Table5.XLSX-MSigDB_Hallmark-Unnamed_78
Caption: Click here for additional data file
Genes (39): SMAD7, STAT4, SLC12A2, F3, RAB5A, DYRK1A, TLR1, SLC29A1, CCR1, MKNK2, IRF1, EPHX1, VEGFA, NCAPD2, PPFIA4, SEC11A, HLA-DMA, ECI2, GPC3, CSF1, PDE4B, TIPARP, CKS1B, SULT2B1, IFI30, XRCC5, PCP4, XPO7, CDK7, ARPC2, BCL2, KRT1, FETUB, ACE, CEP57, RNF11, PRPF31, ATP5MF, CHKA

Column: Table5.XLSX-MSigDB_Hallmark-Unnamed_79
Caption: Click here for additional data file
Genes (40): GPD1L, PRRX1, CROT, CNTFR, PARP12, SNX24, FGL2, RELA, NDST1, SOD1, CYP1A1, MTHFR, ABHD4, NDUFB7, UXT, KLF7, BCAR3, CD7, NEK7, EIF4A3, PPP2R1B, RANBP1, IL15, EXO1, RXRG, PAPSS2, SDHD, CXCL1, CYP51A1, BRAF, SRC, MKRN1, CPQ, DGCR8, MB, GOLGA4, B3GALT6, ALDOA, CCT2, LPAR1

Column: Table5.XLSX-MSigDB_Hallmark-Unnamed_80
Caption: Click here for additional data file
Genes (40): PLA2G2A, VDAC3, HLA-DOB, H2AJ, CNP, KARS1, H2AZ1, ATP6V1F, C3AR1, CDK5R1, PBX2, PRNP, PTK2, ABCB11, IDH2, WNT5A, RAD51, CTSE, SPHK1, SEC24D, FGL2, POP4, CAB39L, MRE11, TNFAIP6, BIRC2, TFAP2C, IRAK2, GAD1, NAB2, ACTN1, ACSL5, IRS2, SULT1A1, ALDH1A1, LCK, SMOX, SPOP, HSPA5, ARHGAP4

Column: Table5.XLSX-MSigDB_Hallmark-Unnamed_81
Caption: Click here for additional data file
Genes (40): ATOX1, TTC39A, AP1G1, SAP30, MTX2, EEF1AKMT1, RIPK2, CD8A, RPS6KA3, EEIG1, TRAF4, ITGB3, KIF4A, TRAF1, ENO2, CXCL6, SCHIP1, F3, PEX11G, MYOT, HSDL2, DEK, TRIM26, SURF1, ME1, TENT5A, ENO1, CDO1, TFDP2, SDC1, DDT, AKR1C2, POMC, ARPC3, CDC42EP4, UGT2B17, MAPK14, CXCL9, ERO1A, TFDP1

Column: Table5.XLSX-MSigDB_Hallmark-Unnamed_82
Caption: Click here for additional data file
Genes (40): PUS1, LMNB1, ERBB2, HMGCS1, PIK3CA, CELSR2, SDHB, BCL2, LITAF, CAPN5, ICAM1, VCAM1, MXI1, TSC22D1, MAPK1, GAA, SLCO1A2, VDAC3, ALDOA, ADORA2B, GJA1, PNP, SASS6, TKFC, CD44, EIF4G2, MAP4K2, IDI1, IL4R, CCND1, MEF2D, CADM1, PITX2, PLOD2, HMOX1, MMP14, CEBPG, CTSF, IFT88, TLR8

Column: Table5.XLSX-MSigDB_Hallmark-Unnamed_83
Caption: Click here for additional data file
Genes (40): ITGAV, CCL4, KLK7, GOSR2, LATS1, SERPINA6, NPTXR, IGF1, KIF22, PCOLCE, SDC4, IER3, TNFAIP6, ADA, CSRP1, UGP2, IER5, MDH1, IL7, XPOT, PRSS23, SMTN, CMTR1, GRK5, CD151, NCK1, ALDH1A1, BAG3, PTEN, SDHC, KPNB1, TKTL1, PDLIM5, P2RX7, ID2, CD274, LSR, HBB, TMPRSS6, CYB5B

Column: Table5.XLSX-MSigDB_Hallmark-Unnamed_84
Caption: Click here for additional data file
Genes (40): SRM, GZMB, CXCL11, CALB2, SHMT2, CDKN1A, THNSL2, CD1D, CD44, MOSPD1, NCS1, CIITA, TMEM100, BCL2L10, UNG, JPT1, NEK2, CD47, CPM, EIF2S3, NME3, CACNA2D2, MIF, IL2RG, GREM1, SLC11A2, DUSP1, OPHN1, KLKB1, SULT1B1, TAX1BP3, RPS6KA3, TMEM50A, SSR3, KDELR3, STBD1, CLN8, ATP5MC2, OLFM1, SLC27A1

Column: Table5.XLSX-MSigDB_Hallmark-Unnamed_85
Caption: Click here for additional data file
Genes (40): WASL, GABARAPL1, CCL7, INHBA, IER3, BCKDHA, UBA2, NANP, GTF3C5, CA2, DCPS, ITGB1, TXNRD1, LPAR6, STAM2, STAM, CEBPB, GAA, SLC25A37, PFN1, LBR, MSRB2, NR1I2, IMMT, RDH11, CD2, CNP, CNTN1, VLDLR, RCE1, GCDH, CHRNG, SELL, SMC1A, CSF1, TSC22D1, ADAMTS1, NAMPT, RAPGEFL1, PLAUR

Column: Table5.XLSX-MSigDB_Hallmark-Unnamed_86
Caption: Click here for additional data file
Genes (40): HUS1, MAP3K11, MOV10, GRINA, RGS16, GPD2, TSPAN4, C3, SELP, CALM1, AMACR, GADD45G, G6PD, ASB13, ABCA1, ZNF292, LTB, CNOT2, CCNE1, NR4A2, GCH1, FASLG, TFPI2, NT5C, KPNB1, SLC30A1, ASCL1, CAV1, TMBIM6, IL11, TPD52L1, PKLR, COL5A3, PLAU, GC, CTBP1, P2RY2, NCOA4, MDH2, H1-6

Column: Table5.XLSX-MSigDB_Hallmark-Unnamed_87
Caption: Click here for additional data file
Genes (40): MMP3, VCAN, MMP2, BID, SNAP23, STAB1, ALDH3A1, GPR18, DOCK9, IL17RB, TIPARP, LEP, RHOB, COL11A1, AK1, CBX8, STC2, ABCA4, HYCC2, GMCL1, HSPB2, AKAP12, ACOX2, NOD1, MYC, KIF20B, HSD11B2, NHERF1, SLC25A3, ABCB6, CD40LG, PSMA7, IGFBP1, CDCA3, SOS1, CASP8, HRAS, ABCA1, CD36, SHC1

Column: Table5.XLSX-MSigDB_Hallmark-Unnamed_88
Caption: Click here for additional data file
Genes (39): TPST1, TXNIP, RAB1A, SCD, SCN1B, ADCY6, ABCA3, CDC42BPA, CDH8, CES1, KYNU, TRA2B, HTRA1, SOD1, VDAC2, POLG2, SGCA, FFAR2, SLC6A8, PTH1R, TOP1, ASF1B, SPCS3, TNFRSF9, CD36, SLC35B2, DAPP1, ATP6V1D, MTNR1A, MEP1A, FPR1, ABL1, CISH, IL2RA, TTR, PLAUR, SLC22A5, KRT13, GTF2H1

Column: Table5.XLSX-MSigDB_Hallmark-Unnamed_89
Caption: Click here for additional data file
Genes (38): POLA2, FGF2, ATP1A3, CAVIN3, EBP, RFC4, ZFP36L1, NLRP3, SLC25A28, PTBP2, ODC1, PGM2, SHMT2, H2AX, BDKRB2, TIAM1, IL6ST, UBE2D3, COX5A, SLC23A1, GLA, ERCC3, FRK, PTK2B, PROK2, TAP1, CDK13, PDHB, RASGRP1, GP1BA, VDAC2, HCLS1, SGK1, TFRC, GP2, ELOVL6, PDS5B, HELZ2

Column: Table5.XLSX-MSigDB_Hallmark-Unnamed_90
Caption: Click here for additional data file
Genes (39): CD207, USP14, ATXN1, SRSF1, RCL1, LTC4S, TMEM176B, CDK6, IGF1R, GNAI3, PTGES, NAP1L2, APRT, SNTB1, DBF4, APOA1, TNIP1, CAB39, KIF1B, PA2G4, SELL, PNO1, HYAL2, COX7A1, PSME2, GYS1, TDO2, ATP6V1B1, EPB41L2, TIMELESS, CCN5, NUDT12, SDC1, PLAT, DHRS2, SFMBT1, CCND3, ACADM, SLC1A4

Column: Table5.XLSX-MSigDB_Hallmark-Unnamed_91
Caption: Click here for additional data file
Genes (39): GADD45A, SULT2B1, TACR1, COL4A2, COX7A2L, TRAFD1, PIK3R3, ITSN1, ADRM1, LCP2, GSTT2, PERP, SERPINA1, TKTL1, IFNGR1, FASN, TOP1, AQP3, AKAP12, HELLS, STX12, PRKAR2A, AP2M1, CCR8, EIF3A, SERPING1, WRAP73, MYL9, LARGE1, NAMPT, PCBP1, STIL, ABCA1, SPARCL1, FOSB, PTCH1, RPS14, ERCC8, ADORA2B

Column: Table5.XLSX-MSigDB_Hallmark-Unnamed_92
Caption: Click here for additional data file
Genes (39): BHLHE40, SPEG, RMDN3, PLG, TF, ABL1, PLXNB2, TTK, H1-0, SIT1, PLAT, UBE2S, ZBTB16, NPM1, ENO3, KCNK15, NBN, HNRNPA1, SHROOM1, TGFA, SLC7A1, BATF2, NOCT, APP, OPN3, MAP3K7, IMPDH2, CD63, MGAT1, EPOR, PAOX, GP1BA, FOSL2, MEST, CRABP2, TIMM17A, CCL5, RAP2B, ACTR3

Column: Table5.XLSX-MSigDB_Hallmark-Unnamed_93
Caption: Click here for additional data file
Genes (39): LDLR, NCK2, RIPK2, KRT13, CCNA2, S100A4, CRABP1, CD81, LRRC15, KIF2A, PRKN, HSD17B14, PRKDC, DMC1, TOM1L1, HMOX1, NKX2-5, IFNAR2, CNOT6, SLC67A1, RNF31, PRKAG1, BRCA1, PEF1, CTF1, SCG3, CHST2, ATP6V1E1, COQ8A, TGIF2, ADRA1B, DTYMK, PNRC1, MTCH2, COL3A1, TNRC6B, POLB, PSME1, CDKN1A

Column: Table5.XLSX-MSigDB_Hallmark-Unnamed_94
Caption: Click here for additional data file
Genes (39): SDCBP, KCNMA1, ACSL6, CPA2, SSPN, ID2, CSNK2B, SYK, CDC27, NCAPH, GNG12, PLXNB2, PPAT, HDAC9, ROCK1, RAN, TNFRSF11B, CYBB, PPIA, NDUFA3, SOD2, HSPB8, DLGAP5, SLC2A3, CKS1B, FOXC1, VAPA, PHKA2, ANO1, PPARA, SOWAHC, RRAGD, TOP2A, DIO2, SPINT2, MAFF, COL15A1, GNB4, CCRL2

Column: Table5.XLSX-MSigDB_Hallmark-Unnamed_95
Caption: Click here for additional data file
Genes (39): TRIM25, BCR, SYNE1, CD69, ARFGAP3, SIRT2, USP1, UBE2D3, ZFP36, EIF3J, PRKAA2, FURIN, KCNH2, ALDH3A1, STMN1, CCND1, ELF3, NUB1, TIMP1, PEBP1, GAPVD1, CD59, CARTPT, IL36R, PSAT1, BARD1, UGDH, CADM2, HEXIM1, RBP1, MEFV, SCGB1A1, LCK, EMP1, SLC25A6, PSEN1, NCAPH2, SLC1A5, SF3A3

Column: Table5.XLSX-MSigDB_Hallmark-Unnamed_96
Caption: Click here for additional data file
Genes (39): EGFR, ACTA2, LAP3, SPAG5, SLC23A2, DCN, CLIC3, CCNA1, CMPK1, RAB9A, AGRN, DAD1, HBEGF, ALOX15B, ERCC1, REEP1, MGST3, CHRM4, ATF5, ORC2, ATF1, COMP, IDH3G, RANBP9, GSR, PROCR, OGFR, CDKN1C, EIF4G1, MRPL23, BPHL, GALE, OLR1, XRCC6, IL7R, IGF1R, ELOVL5, TRAT1, CXCL10

Column: Table5.XLSX-MSigDB_Hallmark-Unnamed_97
Caption: Click here for additional data file
Genes (39): HTRA1, SPHK1, DLG4, KLK11, TOPBP1, ATXN1, ABHD6, YWHAZ, REEP6, EFNA1, POLD3, MYL12A, MYO1C, ACADVL, CELF2, MET, MVB12A, PSMA2, SLC38A3, CDC45, PSEN2, SLC2A1, CACYBP, CX3CL1, EPB41L2, CCL22, PREP, HTR7, SLC30A10, ODC1, EDN2, CAPN3, EFEMP2, ATG10, PEX11A, UPF3B, PSMA3, CTSC, SCARF1

Column: Table5.XLSX-MSigDB_Hallmark-Unnamed_98
Caption: Click here for additional data file
Genes (38): SEPTIN9, MAFF, CA6, PODXL, RNF213, IL1R2, MTA1, GUK1, XDH, ELF1, KLK8, YRDC, GCLM, APBB1, CXCL2, NOL8, SYNCRIP, PABPC1, NDUFA5, EDEM1, ODC1, UBE2I, MATN2, SOD2, IDS, CAT, DUT, PLAC1, ETFA, MSRB1, SIRT2, PIN1, SCG5, SLC30A5, EBI3, LCT, MYH10, PHLDA2

Column: Table5.XLSX-MSigDB_Hallmark-Unnamed_99
Caption: Click here for additional data file
Genes (37): IRS2, DMP1, TNFRSF1A, CDKN1A, FABP6, NEFH, MTREX, PELI1, BMF, KLHDC3, PCOLCE2, PFKFB3, CYP39A1, KATNA1, KLF4, LTA4H, SYT11, ATP6V1D, FZD4, NEDD4, LRP1, HDAC2, NFKBIA, TP53, TACC3, SGCD, PPARD, DEF6, TIMM9, FYB1, XPO1, HDAC9, EFEMP1, DLD, PTPN21, BCAM, ABHD2

Column: Table5.XLSX-MSigDB_Hallmark-Unnamed_100
Caption: Click here for additional data file
Genes (37): SCARB1, LAMC1, BAG1, RORA, CDSN, SFPQ, LSM2, MAP7, IDH3A, CCL5, KIF18B, CFB, SORBS1, DRAM2, PEG3, SERPINE2, ZFPM2, SP1, POLR3K, TES, EREG, HBZ, SRI, AKT1, ADRM1, HCCS, PF4, ELOVL5, PRPF3, KIF5B, LCK, IL1B, TTC39B, ABCB9, RXRG, TUBD1, KCNQ2

Column: Table5.XLSX-MSigDB_Hallmark-Unnamed_101
Caption: Click here for additional data file
Genes (37): CELSR1, CACNA1B, GPC1, AR, LYN, TM7SF2, BUB1, SEMA3B, DCXR, TPX2, RPS6KA3, VIPR1, YRDC, CYP4F2, MAPK13, TIMP1, CD86, VBP1, PHF3, MGST3, JAG2, DCP1A, PA2G4, DNAJB1, TMPO, DUSP1, TIMM8B, EPHX1, ACKR1, SLC7A2, ANXA4, B4GALT1, SEC61A1, CPQ, KRT18, CDC25B, SLC30A3

Column: Table5.XLSX-MSigDB_Hallmark-Unnamed_102
Caption: Click here for additional data file
Genes (36): PLAAT3, EFNA3, KIF3C, POLA2, ACTN2, ATP1B3, CCL17, MIF, AP2S1, ATP6AP1, SEMA3C, MYL12B, CHST2, RETSAT, BMP6, ABI3BP, NGF, CCND1, PSMA6, DLST, FGF2, TNNT2, SRSF1, TGFB2, MMP15, IFNGR2, SEPTIN4, PML, BATF, RPS19, PSMD9, TXNIP, CCP110, PSMA3, IFIT1, SCAF8

Column: Table5.XLSX-MSigDB_Hallmark-Unnamed_103
Caption: Click here for additional data file
Genes (36): ITIH3, FMO1, ISCA1, SLC7A5, RAC2, VPS4B, VAV2, TIMM13, FUCA1, P4HA1, PPP1R3C, CXCR4, SFN, RELA, JAK2, HLA-DQA1, SIRT6, BRCA2, IMP3, FEN1, SQSTM1, FKBP1B, GINS3, LIF, CYFIP2, SERPINA6, SHROOM2, TLR3, PSMC3, LHX9, DRAM1, PGS1, RABIF, ITGB2, CNBP, RETN

Column: Table5.XLSX-MSigDB_Hallmark-Unnamed_104
Caption: Click here for additional data file
Genes (36): PDZK1IP1, KRT1, RPL18, FBN1, AOC3, CDK2, TEAD4, APOC1, TUBGCP6, SLIT3, UQCRQ, STOM, WEE1, CTCF, CFB, ABCA3, ACACA, EGF, GPR65, NPY5R, APLNR, ZNF707, SPCS1, HRG, TST, PINK1, KDELR3, AK4, BTG3, DPYSL4, PIAS3, NOLC1, LIPE, GCH1, MPPED2, CEL

Column: Table5.XLSX-MSigDB_Hallmark-Unnamed_105
Caption: Click here for additional data file
Genes (36): WARS1, SLC1A5, TALDO1, DNAJA4, BTC, SMAD2, ESR2, C8G, H4C3, DSC1, CASQ1, SIGMAR1, SPTAN1, OSMR, SLC1A4, TARDBP, RARA, PNP, KDELR3, GADD45B, NUDT9, UROD, CEBPA, EFHC1, SLBP, LAMA1, GCLC, ESYT1, TIAM1, ABCB7, SULT2B1, PRKCD, ACVR2A, TSN, KNL1, MSH5

Column: Table5.XLSX-MSigDB_Hallmark-Unnamed_106
Caption: Click here for additional data file
Genes (35): TEX15, KYNU, ESR1, GHITM, CCL7, KMT5A, DTNA, GCH1, VDAC1, KLF5, NOLC1, CD34, CDK1, APOC2, DPYSL4, IL10RA, CD14, ICAM4, CPT1A, IFNGR2, CLDN7, PDE6G, PAK4, PALLD, IGF2R, CHEK2, CCNA1, TOMM40, PMEPA1, IDH2, NRP1, VEGFA, ITGAM, KIF13B, PPP1R15A

Column: Table5.XLSX-MSigDB_Hallmark-Unnamed_107
Caption: Click here for additional data file
Genes (34): PTPN6, PDLIM7, VLDLR, SLC38A1, KMT5A, CD69, DGKH, PTPRR, SLC6A6, COL8A2, MOCOS, DNAJC15, ARFIP2, PSEN1, PMM1, BTG2, MRPS31, SKIC3, MXD1, STIL, SPC25, SERPINB2, MYOF, CLPS, IDI1, TYMS, GSPT1, CKAP4, ATP5MG, SHE, CCR2, ADORA2B, ICAM4, G0S2

Column: Table5.XLSX-MSigDB_Hallmark-Unnamed_108
Caption: Click here for additional data file
Genes (34): GADD45A, CCL20, CH25H, LTF, AK1, MICB, BARD1, CCR4, CD44, ENTPD7, BTG1, PARP2, HNRNPA2B1, FBN2, KNTC1, TDO2, RAPGEF3, TUBB2A, HS3ST1, TRAFD1, ADD1, EREG, MSN, UBE2L6, SPPL2A, PHB2, GPR183, RBBP8, BCAP31, PPIA, CCN1, PEA15, TRA2B, CEBPG

Column: Table5.XLSX-MSigDB_Hallmark-Unnamed_109
Caption: Click here for additional data file
Genes (34): MCL1, OLFML3, ABCA5, MAPK11, HOOK3, CLSTN3, MAFF, MMP9, FUS, MIF, DECR1, ETF1, MYBL2, TNNI3, DCTPP1, ADD3, OSGIN1, AGL, ZFP36, DNAJC3, DDB1, VEGFB, IGFBP2, CAVIN1, MT2A, CPN1, ATP2B1, ARG1, FTCD, IL4R, CD44, TARS1, DAB2, TAGLN

Column: Table5.XLSX-MSigDB_Hallmark-Unnamed_110
Caption: Click here for additional data file
Genes (34): TROAP, ADD2, TNFRSF1B, ACTC1, SULT2B1, SUCLA2, CAV1, ATP2A2, SUCLG2, SOX9, CYP11B2, EGFR, ANKRA2, MAGI2, ME1, UROD, RPL6, NFX1, KCNIP2, PFKL, GFRA1, RIT1, PFN2, EXOSC10, PCSK1N, PNPT1, CASP2, ITGA2, RETN, SMC3, SUN2, VEGFA, P2RX4, NR3C1

Column: Table5.XLSX-MSigDB_Hallmark-Unnamed_111
Caption: Click here for additional data file
Genes (34): PARP2, DDIT4, SOAT2, TOMM70, MEF2A, CLDN16, DHX58, BEST1, KLF4, RNASEH2A, CPOX, KLF6, DDT, RAC1, TENT4A, NBL1, GOT2, MAP2K3, MID1IP1, IDE, COQ3, PCLO, CTH, ANXA4, CCNF, GATA1, BMP2K, SDC4, RAD52, HBEGF, EEF2, IL16, FARP1, TRAF1

Column: Table5.XLSX-MSigDB_Hallmark-Unnamed_112
Caption: Click here for additional data file
Genes (33): CFP, BTG1, SLC37A4, PTGES3, NABP1, GPC3, DOCK10, DLAT, CRB3, COL1A1, SMS, BTG3, FABP1, KLF6, CDKN1A, SVIL, CD44, EXOC2, PLCB2, ACKR5, IDUA, GPC4, ANKRD2, DLG1, TFCP2L1, DPP4, BPGM, DEK, HSD11B2, ADCY6, CUL3, RAD51C, MMD

Column: Table5.XLSX-MSigDB_Hallmark-Unnamed_113
Caption: Click here for additional data file
Genes (33): CASP6, WDR1, ACP2, PAIP1, CLCN3, ARL6IP1, ALDOA, SCN1B, AKT2, DLG4, MAPK14, ITGA2, CASP8, NR0B2, CCN1, WAS, HR, PSMA1, CENPM, TGM2, BMP2, ATP6V1H, PDCD1LG2, GADD45B, ITGB4, CYP4B1, CBR3, SCHIP1, FLNA, COQ8A, ARL4A, SH2B3, RAD17

Column: Table5.XLSX-MSigDB_Hallmark-Unnamed_114
Caption: Click here for additional data file
Genes (33): RABIF, HNF1A, LAMA2, NDUFB2, THBS1, E2F2, TANK, DDAH1, ACVR1B, H2BC3, H2BC12, ARHGAP10, TLE4, ITGAL, GLCE, HOPX, ITGA10, HMGB2, TNFAIP3, TRIB3, RAD51C, BANF1, HOMER2, CHRNA5, BTG2, NTHL1, IFI30, DGUOK, PPM1B, PSMC6, ABCD2, DEPTOR, CXCL8

Column: Table5.XLSX-MSigDB_Hallmark-Unnamed_115
Caption: Click here for additional data file
Genes (32): DENND2B, CBX5, HOXD11, ARAF, COPB2, BTG3, PLPPR4, CCL2, HPN, MYC, INHBB, CTPS1, IFIT2, CA12, POLL, FDX1, HAGH, CIDEA, FYN, SRC, NPTX2, GLIPR1, G6PC1, GPR83, CDC42BPA, PDGFRB, ACE, UFM1, BAIAP2, FGF22, CYP26B1, KLRD1

Column: Table5.XLSX-MSigDB_Hallmark-Unnamed_116
Caption: Click here for additional data file
Genes (32): IL18, IFRD1, VAMP8, FGL2, SIRT1, HSPE1, ATP6V1C1, RARS1, TRIB1, ATRX, AMD1, PDGFB, CAVIN1, CCNG1, ARHGEF12, DDC, DSC2, ANPEP, KDM7A, SMAD5, SEMA4D, TFCP2L1, H1-0, HADHA, HEXA, ARHGEF6, PAPSS2, GAL, IDI1, HPCAL4, ITGA6, RFC1

Column: Table5.XLSX-MSigDB_Hallmark-Unnamed_117
Caption: Click here for additional data file
Genes (32): ACOX3, TLR2, TGFBR3, P3H1, STC1, MPG, FAM120A, F2RL1, KLF6, SH2B2, VWA5A, HS6ST2, KALRN, OXT, AADAT, TUBB2A, ETFB, CBX1, ATP6V1C1, AQP3, ACTG1, MARCKS, POLD2, SLC1A1, BGN, HTR5A, OPTN, NCAM1, COL4A1, CD46, CD48, CASP7

Column: Table5.XLSX-MSigDB_Hallmark-Unnamed_118
Caption: Click here for additional data file
Genes (32): ANXA10, PLCL1, DLC1, SECTM1, KCND1, PPM1G, PPP1R15A, DRC1, NIN, VEGFC, CDK1, TGFBR2, DUT, RAP1GAP, CD48, CHMP1A, DSCC1, MVD, EBP, PRDM4, TALDO1, CCND2, PECAM1, NMT1, IMMT, SYNGR2, MAOB, REEP6, IRF1, SAR1B, ABAT, BAG1

Column: Table5.XLSX-MSigDB_Hallmark-Unnamed_119
Caption: Click here for additional data file
Genes (32): IL15RA, DHRS7, PTGFR, FRK, NDUFB4, MMP14, NUP58, TSPAN13, PLOD1, TXNIP, MACROH2A2, PICK1, CTNS, JAK2, POLA1, FBLN1, MMP7, CTSD, GNAI3, ILF3, PCM1, DKC1, HNRNPD, PGM2, NHERF4, IL2RG, SELP, NF2, PSMC6, CXCR6, HSPH1, FOS

Column: Table5.XLSX-MSigDB_Hallmark-Unnamed_120
Caption: Click here for additional data file
Genes (32): ADH5, ATP2C1, NFE2L1, NRIP2, UQCR10, YTHDC1, DUSP6, DEPDC1, SLC16A1, GLIPR2, AGO4, COL15A1, ADAM9, PTPRE, CLVS1, COL6A3, APEX1, CD40, FDXR, OLR1, ANKH, ETS1, SLC1A2, TYRO3, SDC2, AFF1, C9, MTMR10, PIM1, SERBP1, RALBP1, SGCD

Column: Table5.XLSX-MSigDB_Hallmark-Unnamed_121
Caption: Click here for additional data file
Genes (32): CRP, PCDH1, PPP2CB, ELL2, CCNT1, CFH, TRAFD1, RHOT2, GP1BA, RGS11, ARHGEF9, CSTF2, NSDHL, HINT1, RRM2, ETFDH, KLK10, CNIH2, NMT1, SMPDL3A, AFF1, HMOX1, PLOD1, DCK, RALA, GMPPB, CPB2, CRAT, EZR, PRDX5, RHOB, ITK

Column: Table5.XLSX-MSigDB_Hallmark-Unnamed_122
Caption: Click here for additional data file
Genes (32): ABCC2, MATN3, GRM8, PRDX4, NFKB1, ADIPOR2, GPX4, DMPK, SSH2, HLA-DRB1, SLC2A1, TGFB1, NCR1, IRF2, TAPBP, CDKN2C, RPN1, COQ5, DHCR24, PAXIP1, SLIT2, P2RY2, PLSCR1, LAT2, AREG, ALOX15B, S100A13, TFAP2C, CYLD, NAGK, ZWINT, CPEB3

Column: Table5.XLSX-MSigDB_Hallmark-Unnamed_123
Caption: Click here for additional data file
Genes (32): CDK1, MYL9, ERO1A, STRBP, CFD, ACSL4, MYC, ETS2, PSMC4, MYH11, FURIN, ATRX, NSDHL, RGS16, PDHX, IGSF1, KRT31, BTG1, GBP6, CDKN1B, LAMA4, TG, BCAM, MAP4K1, NINJ1, BLVRB, EIF4E, VDR, GSTM1, MGLL, FYN, PIGQ

Column: Table5.XLSX-MSigDB_Hallmark-Unnamed_124
Caption: Click here for additional data file
Genes (32): SGCE, LIG3, ELP1, CTH, ADCYAP1, BRS3, CCL19, TK2, JAK2, SLAMF1, DCT, NPC1, RARS1, PTPRJ, GSR, LCP2, MFN2, MYH9, ACSS1, SERPINB6, TCF19, RAB3GAP1, FMO1, ODC1, HPRT1, SLC6A8, RELN, CISH, FBLN5, ZBTB10, KLF3, AGPAT3

Column: Table5.XLSX-MSigDB_Hallmark-Unnamed_125
Caption: Click here for additional data file
Genes (32): NUP50, CSTF3, SLC16A3, FARP1, CDC6, PDLIM5, PSME3, BGN, KCNN4, LEFTY2, PSMB10, CASP6, IGF1, GNAI1, PLPP3, HLA-G, WWP1, CALU, NUDT11, USP1, RAD1, ENO3, AIFM1, TKTL1, PLA2G4A, LCK, BAZ2A, EPB41, ALOX15, TNFSF11, ASNS, GLA

Column: Table5.XLSX-MSigDB_Hallmark-Unnamed_126
Caption: Click here for additional data file
Genes (32): SYNPO, GTF2H5, PRCP, MEP1B, CKB, LBR, SLC7A5, CFP, IDH3A, HIF1A, BPHL, NUPR1, KLF4, ACAA2, ANG, GLRX, PRRX1, MT1E, PIK3CB, GPX4, LAMP2, ADD3, RPL39, RPL22, BCL2L1, MAPK14, FSHB, FARP1, TMEM176A, DDX21, IDH3G, MT2A

Column: Table5.XLSX-MSigDB_Hallmark-Unnamed_127
Caption: Click here for additional data file
Genes (32): PDLIM3, RIPK1, IDUA, SRI, C1QA, HPRT1, AHR, IL1R1, MAP4K1, LIFR, LRRC8C, FST, NLGN2, RBL1, NBN, TMEM9B, SRD5A3, ATP7A, GNA15, AMFR, POLR3G, KCNH2, EIF3J, RHOF, CXCL11, SCG3, LGALS1, HNRNPA3, ETFB, TNFRSF12A, USP8, TCN2

Column: Table5.XLSX-MSigDB_Hallmark-Unnamed_128
Caption: Click here for additional data file
Genes (32): SAT1, ABCE1, FMOD, GFI1, DHRS2, MINDY1, ECT2, CDKN2AIP, PREB, NUMA1, NCBP1, COL2A1, MGMT, RHOG, MT2A, KLRK1, CCNE1, HMGCS2, GPX3, BOLA2, ACACA, SDC3, PTGS2, NMI, INPP4B, EZH1, YWHAH, TNNI3, PTTG1, METAP1, ENTPD5, COX11

Column: Table5.XLSX-MSigDB_Hallmark-Unnamed_129
Caption: Click here for additional data file
Genes (32): CD8B, UPP1, POM121, PARVA, CSF1, ECHS1, ID2, IGFBP5, GPX4, UBR7, HDLBP, PTGER3, NXT1, FOS, MAOA, PPT1, RHOG, CASP3, RPLP0, PVALB, ELOVL3, RAD54L, IL33, CTSB, GTF3C5, ISCU, QDPR, TNFRSF1A, L3MBTL4, SDC3, ALDOA, EPB41

Column: Table5.XLSX-MSigDB_Hallmark-Unnamed_130
Caption: Click here for additional data file
Genes (31): SH3BGRL2, PMPCA, F2, PLEK, RAPGEF6, S100A9, CRAT, MCM2, LAMP2, EFNA5, ABCE1, IGFBP4, COL5A1, PTP4A3, ZNF365, GPHN, TIPARP, TFF2, ACSM3, KRT8, POLE4, ITGB3, GPR183, GEM, IL12RB2, ATG4A, PSMB2, TPBG, MAFB, TCHH, MPC2

Column: Table5.XLSX-MSigDB_Hallmark-Unnamed_131
Caption: Click here for additional data file
Genes (32): EIF1AX, KIF22, MFHAS1, TDRD7, DMRT1, NPFFR2, SSTR4, ELF4, PKP1, ADAMTS5, IL6, CYB5B, PSMD12, EPHA2, PMEPA1, APOC3, PIM1, PLAUR, LCP1, CDA, LTC4S, SNX9, PRP4K, PFKFB3, SLC29A1, CLDN9, ATP6V0B, TUBG1, SLC37A1, PYCR1, ITGB1, BDNF

Column: Table5.XLSX-MSigDB_Hallmark-Unnamed_132
Caption: Click here for additional data file
Genes (31): SC5D, B4GALT1, COPZ2, IFNAR1, CXCL1, SLC25A5, HSPB8, SLC24A3, ALYREF, LY86, UCK2, YWHAE, CTCF, PCGF5, ANXA2, P2RY1, HSPA13, MYLK, HIF1A, GPX4, MYL4, AMH, CSAD, GAD1, JUN, TFF3, PTPRE, ID1, D2HGDH, PLEC, NGF

Column: Table5.XLSX-MSigDB_Hallmark-Unnamed_133
Caption: Click here for additional data file
Genes (32): ICOSLG, MAPKAPK3, MRPL40, CNOT9, TGFB1, VTN, CANX, EIF4E3, MCM7, IFITM3, CA2, ACHE, GGH, FCGR2B, BMP2, ADSL, TLR2, FOXC1, PDCD1, USP11, CALCR, STC1, F3, ARID4A, CFTR, STAU1, SNAI2, DLST, RNF19A, EGFR, SSPN, PGAM2
